Paper: PMC11696485
Gene lists read by software from the paper's tables and supplementary files (Rummagene). Names were converted to human gene symbols, whatever the organism studied; row order is not kept.

Column: GEPI-49-0.nxml-Table_2-Nearest_gene
Genes (5): ID4, LHFPL5, SLC25A37, MAGI3, ZBTB20

Column: GEPI-49-0-s004.xls-S7_-_IL-2_pathway_genes-Gene
Genes (22): IL10, IL27, PTPN2, IL7R, CD226, RASGRP1, ORMDL3, CCR5, IL2RA, IL2, IKZF4, PIP4K2C, BACH2, PRKCQ, PTPN22, IL2RB, IKZF1, GPR183, CLEC7A, UBASH3A, RNLS, CTLA4

Column: GEPI-49-0-s004.xls-S8_-_priorityFDR_group_data-nearest_MRgene_within_250kb
Genes (21): HOXA2, CLEC16A, FYN, SOCS1, CUX2, PTPN22, FLT3LG, IL27, SKAP2, RGS1, FOSL2, SPRY1, IRF4, CCDC88B, CDC37, PPARG, ZNF408, C11orf21, BCAR1, IL2RA, PHTF1
